Source: Rummagene, which extracts columns of genes from supplementary tables. Genes are given as human symbols even where the study used another organism, and not in the table's order.

Genes (15): ALDH1A3, CYB5A, CYCS, CYP1A2, CYP1B1, FTL, MT1E, MT1G, MT1H, MT1M, PRDX4, SOD1, TF, TXN, TXNIP
Column: 12886_2017_Article_537.nxml--Gene_Symbol
Caption: cataract formation by our previous work as well as publications of other colleagues [9, **2**]  Oxidative Stress Related Genes with miRNA Targets in Cataractous SamplesALDH1A3FTLMT1EMT1GMT1HMT1MPRDX4SOD1TFTXNCYB5ACYCSCYP1A2CYP1B1TXNIP

Genes (20): CYB5A, CYCS, CYP11A1, CYP1A2, CYP1B1, CYP20A1, CYP26A1, CYP27A1, CYP27C1, CYP2R1, CYP2U1, CYP39A1, CYP46A1, CYP4V2, CYP51A1, NOX1, NOX4, POR, TXNIP, XDH
Column: 12886_2017_537_MOESM1_ESM.docx-2-Pro-oxidative_Genes

Genes (69): ALDH16A1, ALDH18A1, ALDH1A1, ALDH1A3, ALDH1B1, ALDH1L2, ALDH2, ALDH3A1, ALDH3A2, ALDH3B1, ALDH5A1, ALDH6A1, ALDH7A1, ALDH8A1, ALDH9A1, CAT, CP, FTH1, FTL, GLRX, GLRX2, GLRX3, GLRX5, GPX1, GPX3, GPX4, GPX7, GPX8, GSR, GSS, GSTA1, GSTA4, GSTK1, GSTM1, GSTM2, GSTM3, GSTM4, GSTM5, GSTO1, GSTO2, GSTP1, GSTT1, GSTT2, GSTZ1, MGST1, MGST2, MGST3, MSRA, MSRB2, MSRB3, MT1E, MT1F, MT1G, MT1H, MT1M, MT1X, MT2A, PON2, PRDX1, PRDX2, PRDX3, PRDX4, PRDX5, PRDX6, SOD1, SOD2, SRXN1, TF, TXN
Column: 12886_2017_537_MOESM1_ESM.docx-2-Anti-oxidative_Genes

Paper: PMC5556341
